Paper: PMC11148544
Source: Rummagene, which extracts columns of genes from supplementary tables. Genes are given as human symbols even where the study used another organism, and not in the table's order.

Column: cir-22-0306_supplementary_file_1_suppsf1.xlsx-Sheet1-gene_or_region
Genes (313): ABCA1, ABCB1, ABCB4, ABRAXAS1, ADAM28, ADAMTS8, AGAP6, AKT1, ANKRD36, ANTXR2, APBA2, APC, AR, ARAP3, ARID1A, ARID1B, ARID2, ARID4A, ASH1L, ASXL1, ASXL2, ATM, ATP2B4, ATR, AXIN1, AXIN2, BAP1, BARD1, BCL2, BCL6, BMPR1A, BRAF, BRCA1, BRCA2, BRIP1, BRPF1, CA2, CASZ1, CCDC14, CCND1, CCT8L2, CD74, CDC27, CDH1, CDH12, CDH16, CDK12, CDK4, CDKN1B, CDKN2A, CHD1, CHD3, CHD4, CHD6, CHD7, CHEK1, CHEK2, CHL1, CIC, CIT, CLMN, CNTN1, CNTN3, CNTNAP1, COL15A1, COL5A1, COL6A6, CPXM1, CR1, CTNNA1, CTNNB1, CUL3, CYP11B1, CYP4F12, DCHS1, DHX30, DHX57, DIAPH3, DYNC2H1, EGFR, EGLN2, EHHADH, ELF3, ELOA, EMG1, EOMES, EPCAM, ERBB2, ERCC4, ERCC6, ERF, ERG, ERN1, ETV1, ETV3, ETV4, ETV5, EYA1, EZH2, FANCM, FASN, FBXW7, FGFR1, FGFR3, FH, FLCN, FMN1, FOXA1, FOXO1, FOXP1, FOXQ1, FZD2, GAGE2A, GALNT12, GATA2, GATA6, GEN1, GLI1, GPATCH8, GREM1, GSPT1, HLA-DRB5, HOXB13, HRAS, HSD3B1, ID3, IDH1, IGF2R, IL6ST, ITSN1, ITSN2, JADE2, JAK1, KAT6A, KDM5D, KDM6A, KEAP1, KIRREL1, KLF5, KLHL11, KLHL13, KLHL20, KLK3, KMT2A, KMT2C, KMT2D, KRAS, KRT25, LCE2B, LCP1, LMOD2, LSAMP, MAP1B, MAP2K1, MAP3K1, MAP4K5, MAPK8IP3, MATN4, MBD1, MED12, MED15, MEN1, MET, MGA, MITF, MLH1, MLH3, MLLT10, MRE11, MSH2, MSH3, MSH6, MTOR, MUTYH, MYBBP1A, MYC, MYOT, NBN, NBPF1, NCOA2, NCOA7, NCOR1, NDST2, NDST4, NF1, NFE2L2, NKX3-1, NLRP12, NOTCH1, NOX3, NPHS1, NRAS, NTHL1, NTM, NTRK1, NUDT11, PALB2, PALLD, PANX3, PARP1, PARP2, PAX6, PAXIP1, PBRM1, PCDHAC2, PDE4D, PDGFRA, PDGFRB, PDS5A, PGBD2, PIK3CA, PIK3CB, PIK3CD, PIK3R1, PIK3R2, PIK3R3, PLPP1, PMS1, PMS2, POLD1, POLE, POT1, PPP2R2A, PRB1, PREX2, PRKAR1A, PRSS1, PTCH1, PTEN, PTPRC, PYHIN1, RAD51B, RAD51C, RAD51D, RAF1, RAG1, RASAL2, RB1, RECQL, RET, RHOA, RHOB, RINT1, RNF43, ROBO1, ROBO2, RPL11, RPL22, RPRD2, RPS20, RSPO1, RSPO2, RSPO3, RUNX1, RYBP, SAMD9, SDHB, SDHC, SDHD, SENP6, SETD2, SETDB1, SF3B1, SLC4A2, SLX4, SMAD4, SMARCA1, SMARCA4, SMARCAD1, SMG7, SPATA16, SPATA18, SPEN, SPOP, STAG2, STRC, SYNRG, TAF1L, TAP1, TBC1D2, TBL1XR1, TCF12, TET1, TET2, TMPRSS2, TNRC18, TP53, TP53BP1, TP53BP2, TRIML2, TRPC4, TRPM4, TSC1, TUBB1, TUBB3, U2AF1, USP28, USP7, VAV1, VCAN, VHL, WDR11, XPO1, XRCC2, YBX1, ZBTB16, ZFC3H1, ZFHX3, ZFP36L2, ZMYM3, ZMYND8, ZNF292, ZNF709

Column: cir-22-0306_supplementary_file_1_suppsf1.xlsx-Sheet1-Intronic_regions
Genes (7): BRAF, ERG, ETV4, ETV5, PTEN, SLC45A3, TMPRSS2
